Gene lists read by software from the paper's tables and supplementary files (Rummagene). Names were converted to human gene symbols, whatever the organism studied; row order is not kept.

Genes (1059): A2M, AARS2, ABCE1, ABCF1, ABHD12, ABHD14A, ABR, ACACA, ACACB, ACADSB, ACP2, ACTB, ACTG2, ACTN1, ACTR10, ACTR5, ADAMTSL4, ADAR, ADCY6, ADNP, AFF4, AGFG1, AHCTF1, AHDC1, AHNAK, AHR, AK5, AKAP8, ALB, ANKHD1, ANLN, ANXA1, ANXA2, ANXA5, AP1AR, AP2A1, APBA2, APBB1, APOA1, APOBEC3C, APOD, APOE, APOL2, AQR, AR, ARF4, ARG1, ARHGAP10, ARHGAP31, ARHGEF2, ARID1A, ARID1B, ARMC8, ARMCX1, ARNT, ASCC3, ASH2L, ATAD3A, ATE1, ATF3, ATF7, ATP2A2, ATP5F1A, ATP6V0A2, ATP9B, ATRX, AURKB, AUTS2, B2M, B3GAT3, B4GALNT1, B4GALT5, B4GALT7, BACH1, BAG2, BAG5, BAG6, BARD1, BAX, BAZ1B, BCAT1, BCCIP, BCKDHA, BCL6, BCL9L, BCLAF1, BCOR, BICD2, BLVRB, BPNT2, BPTF, BRCA1, BRD4, BRD8, BSDC1, BTG3, BUB1, BUD13, C1QBP, C1orf122, C2CD2, C3, CBS, CBX2, CBX3, CBX8, CCAR2, CCDC174, CCNT1, CCNYL1, CCS, CCT8, CD47, CDC27, CDC5L, CDC73, CDCA2, CDCA5, CDK11A, CDK8, CDKN2AIP, CDX2, CEBPB, CEP76, CFDP1, CFL1, CHAMP1, CHD1, CHD3, CHD4, CHD8, CHERP, CIITA, CILP2, CKAP4, CLOCK, CLSPN, CMTR1, CNN2, CNNM1, CNOT12, COG2, COG3, COG4, COG6, COL6A3, COMMD3-BMI1, COPS3, COPS7B, CPSF1, CPSF2, CPSF3, CPSF6, CPSF7, CPXM2, CREB1, CREBBP, CRTC3, CST4, CSTF1, CTBP1, CTBP2, CTCF, CTDP1, CTNNB1, CTR9, CTSC, CTTN, CUL3, CUL4B, CUX1, CYCS, CYLD, DACH1, DAP3, DBT, DCD, DCLRE1A, DCP1A, DDA1, DDB1, DDX17, DDX18, DDX28, DDX3X, DDX3Y, DDX42, DDX46, DDX47, DDX5, DERL2, DGCR8, DHRS1, DHX15, DHX30, DHX38, DHX9, DIDO1, DIP2B, DLX4, DNAJB11, DNAJC2, DNAJC5, DNAJC7, DNTTIP1, DPY19L1, DROSHA, DSC1, DSG1, DSP, DVL2, DVL3, DYNLL1, E2F1, E2F4, E2F6, ECI2, ECT2, EEF1A1, EEF2, EFCAB14, EGR1, EHD1, EHMT1, EHMT2, EIF2AK2, EIF3CL, EIF4G1, EIF4G2, ELF1, ELF3, ELF5, ELK1, ELK3, ELOB, EMD, EMILIN1, EMSY, ENO1, EOMES, EP300, EP400, EPC2, EPRS1, EPS8L1, ERAL1, ERCC6, EREG, ERG, ESR1, ESR2, ESS2, ETS1, ETS2, ETV1, EWSR1, EXOSC10, EXT2, EXTL3, EZH2, FAM117B, FAM20B, FAM25A, FAM3C, FAM50A, FAM86B1, FAR1, FARP1, FAU, FBL, FBXO11, FDPS, FIP1L1, FLG, FLG2, FLI1, FLNA, FLNC, FN1, FNDC3A, FNIP1, FOSL2, FOXA1, FOXA2, FOXH1, FOXK1, FOXM1, FOXO3, FOXP1, FOXP2, FOXP3, FRYL, FSD1, FTSJ3, FUBP1, FUBP3, FURIN, FUS, FXR1, FYCO1, FZR1, GABPB1, GAPDH, GATA1, GATA2, GATA3, GATA4, GATA6, GATAD2A, GATAD2B, GBX2, GCSH, GDA, GET3, GET4, GFM1, GID8, GLRX, GLYR1, GMEB2, GNB1L, GNL3, GOLM2, GOLPH3, GOLT1B, GOPC, GPATCH1, GPATCH11, GPATCH4, GPATCH8, GPN2, GPS1, GRSF1, GSDMA, GSN, GTF2B, GTF2F1, GTF2F2, GTF2H1, GTF2I, GTSE1, HCFC1, HCFC2, HDAC2, HDGF, HDGFL2, HELLS, HELZ2, HERC4, HERC5, HIF1A, HINT2, HLCS, HNF4A, HNRNPA0, HNRNPA1, HNRNPA2B1, HNRNPA3, HNRNPF, HNRNPH1, HNRNPK, HNRNPL, HNRNPM, HNRNPR, HNRNPU, HNRNPUL1, HNRNPUL2, HOXA2, HOXB7, HOXC9, HP, HP1BP3, HRNR, HS6ST1, HSP90AB1, HSP90B1, HSPA1B, HSPA5, HSPA8, HSPA9, HSPB1, HSPD1, HSPG2, HSPH1, HTT, HYCC1, IDH3B, IFI16, IFIT1, IGBP1, IGF1R, IK, IKZF1, IL36A, ILF3, ILKAP, IMP3, INCENP, ING3, IPO7, IRF1, IRF2BP2, IRF8, IRS1, ISG15, JMJD1C, JPT1, JUN, JUNB, JUND, JUP, KANK2, KAT5, KBTBD7, KDM2B, KDM3B, KDM5A, KDM6A, KHSRP, KIF20B, KIF22, KIF4A, KIRREL1, KLF4, KLF5, KLF6, KMT2A, KMT2C, KPNA1, KPNA2, KPNA3, KPNB1, KRTAP9-4, KRTDAP, L3HYPDH, L3MBTL2, LAMA5, LAMTOR1, LAMTOR5, LBR, LENG8, LGALS1, LIG3, LIN54, LIN9, LMBRD2, LMNA, LPGAT1, LPP, LRFN3, LRIF1, LRP1, LRRC42, LUM, LYPLA2, LYZ, MACROH2A1, MAEA, MAF, MAGED1, MAGED2, MAML1, MAMLD1, MAP2, MAP4, MASTL, MATR3, MBNL1, MCCC1, MCCC2, MCM10, MECOM, MED12, MED15, MED20, MED23, MEF2D, MEMO1, METTL13, MGA, MIDEAS, MIPEP, MITF, MKI67, MKLN1, MLH1, MORC4, MOV10, MRE11, MRPL16, MRPL18, MRPL38, MRPL41, MRPL47, MRPL9, MRPS15, MRPS17, MRPS18A, MRPS18B, MRPS22, MRPS25, MRPS31, MRPS35, MRPS7, MRPS9, MSH6, MT1M, MTA1, MTA2, MTA3, MTF1, MXRA7, MYB, MYBBP1A, MYBL1, MYC, MYCN, MYH2, MYH4, MYH9, MYL11, MZT2B, NAB1, NACA, NAE1, NANOG, NAP1L1, NCBP3, NCK2, NCOA1, NCOA2, NCOA3, NCOR1, NCOR2, NDEL1, NDUFA2, NDUFA9, NDUFB10, NDUFC2-KCTD14, NDUFS2, NDUFS3, NEDD8, NFAT5, NFE2L2, NFIC, NFIX, NFYA, NFYB, NIPBL, NISCH, NOL6, NONO, NOP56, NOP58, NOS2, NOSIP, NOTCH1, NOTCH2, NPC2, NPM1, NR1H3, NR3C1, NRP1, NSD2, NSD3, NT5DC1, NUBPL, NUCLEOLIN, NUDCD2, NUDT21, NUMA1, NUP153, NUP37, NUP50, NUP98, OCRL, OGT, ORC3, OTUB1, OXCT1, P4HB, PADI4, PAF1, PAG1, PAIP1, PAM16, PAPOLG, PARP1, PARP9, PAX3, PAXIP1, PBX1, PC, PCBP1, PCBP2, PCCA, PCCB, PCDH18, PCDHGC5, PCF11, PCGF6, PCNP, PDCD5, PDGFRA, PDLIM7, PDS5A, PFKP, PHAX, PHF14, PHF2, PHF21A, PHF8, PHGDH, PI4K2A, PIAS1, PIAS2, PIAS3, PIAS4, PIP, PITRM1, PJA2, PKM, PKN1, PLA2G4E, PLEC, PML, PMS1, POGZ, POLD3, POLDIP3, POLR2E, POLR2H, POLR2K, POLR2L, POLR2M, POLR3F, POU3F2, POU5F1, PPARA, PPARD, PPM1B, PPM1F, PPOX, PPP1CA, PPP1R10, PPP1R11, PPP2CB, PPP2R1A, PPP4R2, PRDM14, PRDX1, PRDX2, PRELID1, PRKCQ, PRKD2, PRKDC, PRPF3, PRPF31, PRPF4, PRPF40A, PRPF6, PRR12, PRRC2B, PRSS22, PSIP1, PSME3, PSME3IP1, PTBP1, PTCD3, PTPRS, PUS7, QRICH1, QSER1, RAB13, RAB6A, RAC3, RACGAP1, RACK1, RAD54L2, RAI1, RAN, RANBP10, RANBP2, RANBP9, RARS2, RAVER1, RBBP6, RBBP7, RBM10, RBM14, RBM15, RBM17, RBM19, RBM22, RBM25, RBM26, RBM27, RBM39, RBM5, RBM6, RBMX, RBMXL1, RBP4, RBPJ, RCBTB2, RECQL, RELA, RFC1, RFX7, RHBDF1, RIC1, RIF1, RIGI, RIPOR1, RMDN3, RMND5A, RNF169, RNF2, RPA1, RPA2, RPL10, RPL11, RPL13, RPL15, RPL17, RPL18, RPL18A, RPL19, RPL21, RPL23, RPL24, RPL27A, RPL28, RPL29, RPL3, RPL34, RPL36AL, RPL37A, RPL38, RPL4, RPL5, RPL6, RPL8, RPLP0, RPN1, RPRD2, RPS11, RPS12, RPS13, RPS14, RPS15A, RPS16, RPS17, RPS18, RPS2, RPS20, RPS23, RPS25, RPS26, RPS27A, RPS27L, RPS29, RPS3, RPS3A, RPS4X, RPS6, RPS6KA1, RPS6KA2, RPS6KA3, RPS8, RPS9, RRAGC, RRBP1, RRM1, RRP15, RRP1B, RTF1, RTN2, RTN3, RUNX1, RUNX2, RUNX3, RXRA, S100A8, S100A9, SACK1H, SAFB, SALL1, SALL4, SAMD9, SAMHD1, SART1, SART3, SBNO1, SBSN, SCAF11, SCLY, SCML2, SCYL1, SDF2L1, SEC13, SEC16A, SEC22B, SEC23A, SEC23B, SEC23IP, SEC24A, SEC24B, SEC24C, SEC24D, SEC31A, SEC61A1, SEL1L3, SEMG2, SENP6, SERINC1, SERPINA1, SERPINA3, SERPINB12, SERPINF2, SERPINH1, SF1, SF3B1, SF3B2, SF3B3, SFN, SFPQ, SGIP1, SGO2, SGPL1, SIKE1, SIPA1L3, SLC16A3, SLC25A1, SLC25A3, SLC25A5, SLC25A6, SLC35B2, SLC43A1, SLC4A2, SLC4A7, SLTM, SLU7, SLX4, SMAD2, SMAD3, SMAD4, SMARCA1, SMARCA2, SMARCA4, SMARCA5, SMARCC1, SMARCC2, SMARCD3, SMC4, SMCHD1, SMURF2, SNRNP200, SNRPB, SNW1, SNX18, SOX11, SOX2, SOX9, SP100, SPART, SPATA2, SPATS2L, SPC24, SPDL1, SPI1, SPINT2, SPOUT1, SRFBP1, SRRM2, SRSF10, SRSF4, SRY, STAG1, STAMBPL1, STAT1, STAT2, STAT3, STAT6, STAU1, STC2, STEEP1, STK24, STRBP, STT3A, STX16, SUGP1, SUGP2, SULT1E1, SUZ12, SYF2, SYMPK, SYTL4, TAF15, TAF2, TAGLN, TAGLN2, TAL1, TARDBP, TASOR, TBC1D22A, TBCB, TBL1X, TCERG1, TCF12, TCF20, TCF21, TCF3, TCF4, TCF7L2, TCOF1, TCP1, TDP2, TDRD3, TEAD1, TERT, TF, TFAP2A, TFAP2C, TFEB, TGFBR2, TGFBR3, TGM3, THAP11, THEM6, THRAP3, TIMM8A, TKT, TLK2, TMED9, TMEM106B, TMEM120A, TMEM128, TMEM131, TMEM245, TMEM263, TMPO, TNFRSF1A, TNFSF10, TNPO2, TNRC6A, TOP2B, TOX4, TP53, TP63, TPST1, TPT1, TPX2, TRAPPC8, TRERF1, TRIM22, TRIM24, TRIM27, TRIM28, TRIM33, TRIM56, TRIP12, TRIP13, TRMT112, TRMT1L, TRMT6, TRPV4, TRRAP, TSHZ3, TSKU, TSLIG1, TSR1, TSR2, TTC39B, TTF2, TTI2, TTN, TUBA1B, TUBA1C, TUBB, TUBB2A, TUBB3, TUBB4B, TUBB6, TUFM, TXN, TXNDC17, TXNIP, TXNL1, U2SURP, UAP1L1, UBAP2L, UBE2M, UBE3A, UBL4A, UBTF, UGCG, UIMC1, ULBP2, UPF1, UQCRC2, UROD, USP24, USP7, UTP20, VAMP7, VAV2, VCY, VDAC2, VDAC3, VDR, VIM, VPS33B, VTI1A, VTN, WAPL, WDR26, WDR36, WDR5, WDR70, WIZ, WLS, WRNIP1, WT1, WWC3, XAB2, XRCC5, XRCC6, XRN2, YAP1, YLPM1, YPEL5, YTHDF3, YWHAB, YY1, ZBTB10, ZBTB33, ZC3H11A, ZC3H14, ZC3HAV1, ZFC3H1, ZFP91, ZFR, ZMPSTE24, ZMYM4, ZMYND8, ZNF148, ZNF217, ZNF263, ZNF274, ZNF280D, ZNF281, ZNF318, ZNF384, ZNF451, ZNF512B, ZNF609, ZNF638, ZNF652
Column: pnas.2534154123.sd01.xlsx-Guide_Sequences-Target_Gene_Symbol

Genes (1052): A2M, AARS2, ABCE1, ABCF1, ABHD12, ABHD14A, ABR, ACACA, ACACB, ACADSB, ACP2, ACTB, ACTG2, ACTN1, ACTR10, ACTR5, ADAMTSL4, ADAR, ADCY6, ADNP, AFF4, AGFG1, AHCTF1, AHDC1, AHNAK, AHR, AK5, AKAP8, ALB, ANKHD1, ANLN, ANXA1, ANXA2, ANXA5, AP1AR, AP2A1, APBA2, APBB1, APOA1, APOBEC3C, APOD, APOE, APOL2, AQR, AR, ARF4, ARG1, ARHGAP10, ARHGAP31, ARHGEF2, ARID1A, ARID1B, ARMC8, ARMCX1, ARNT, ASCC3, ASH2L, ATAD3A, ATE1, ATF3, ATF7, ATP2A2, ATP5F1A, ATP6V0A2, ATP9B, ATRX, AURKB, AUTS2, B2M, B3GAT3, B4GALNT1, B4GALT5, B4GALT7, BACH1, BAG2, BAG5, BAG6, BARD1, BAX, BAZ1B, BCAT1, BCCIP, BCKDHA, BCL6, BCL9L, BCLAF1, BCOR, BICD2, BLVRB, BPNT2, BPTF, BRCA1, BRD4, BSDC1, BTG3, BUB1, BUD13, C1QBP, C1orf122, C2CD2, C3, CBS, CBX2, CBX3, CBX8, CCAR2, CCDC174, CCNT1, CCNYL1, CCS, CCT8, CD47, CDC27, CDC5L, CDC73, CDCA2, CDCA5, CDK11A, CDK8, CDKN2AIP, CDX2, CEBPB, CEP76, CFDP1, CFL1, CHAMP1, CHD1, CHD3, CHD4, CHD8, CHERP, CIITA, CILP2, CKAP4, CLOCK, CLSPN, CMTR1, CNN2, CNNM1, CNOT12, COG2, COG3, COG4, COG6, COL6A3, COPS3, COPS7B, CPSF1, CPSF2, CPSF3, CPSF6, CPSF7, CPXM2, CREB1, CREBBP, CRTC3, CST4, CSTF1, CTBP1, CTBP2, CTCF, CTDP1, CTNNB1, CTR9, CTSC, CTTN, CUL3, CUL4B, CUX1, CYCS, CYLD, DACH1, DAP3, DBT, DCD, DCLRE1A, DCP1A, DDA1, DDB1, DDX17, DDX18, DDX28, DDX3X, DDX3Y, DDX42, DDX46, DDX47, DDX5, DERL2, DGCR8, DHRS1, DHX15, DHX30, DHX38, DHX9, DIDO1, DIP2B, DLX4, DNAJB11, DNAJC2, DNAJC5, DNAJC7, DNTTIP1, DPY19L1, DROSHA, DSC1, DSG1, DSP, DVL2, DVL3, DYNLL1, E2F1, E2F4, E2F6, ECI2, ECT2, EEF1A1, EEF2, EFCAB14, EGR1, EHD1, EHMT1, EHMT2, EIF2AK2, EIF3CL, EIF4G1, EIF4G2, ELF1, ELF3, ELF5, ELK1, ELK3, ELOB, EMD, EMILIN1, EMSY, ENO1, EOMES, EP300, EP400, EPC2, EPRS1, EPS8L1, ERAL1, ERG, ESR1, ESR2, ESS2, ETS1, ETS2, ETV1, EWSR1, EXOSC10, EXT2, EXTL3, EZH2, FAM117B, FAM20B, FAM25A, FAM3C, FAM50A, FAM86B1, FAR1, FARP1, FAU, FBL, FBXO11, FDPS, FIP1L1, FLG, FLG2, FLI1, FLNA, FLNC, FN1, FNDC3A, FNIP1, FOSL2, FOXA1, FOXA2, FOXH1, FOXK1, FOXM1, FOXO3, FOXP1, FOXP2, FOXP3, FRYL, FSD1, FTSJ3, FUBP1, FUBP3, FURIN, FUS, FXR1, FYCO1, FZR1, GABPB1, GAPDH, GATA1, GATA2, GATA3, GATA4, GATA6, GATAD2A, GATAD2B, GBX2, GCSH, GDA, GET3, GET4, GFM1, GID8, GLRX, GLYR1, GMEB2, GNB1L, GNL3, GOLM2, GOLPH3, GOLT1B, GOPC, GPATCH1, GPATCH11, GPATCH4, GPATCH8, GPN2, GPS1, GRSF1, GSDMA, GSN, GTF2B, GTF2F1, GTF2F2, GTF2H1, GTF2I, GTSE1, HCFC1, HCFC2, HDAC2, HDGF, HDGFL2, HELLS, HELZ2, HERC4, HERC5, HIF1A, HINT2, HLCS, HNF4A, HNRNPA0, HNRNPA1, HNRNPA2B1, HNRNPA3, HNRNPF, HNRNPH1, HNRNPK, HNRNPL, HNRNPM, HNRNPR, HNRNPU, HNRNPUL1, HNRNPUL2, HOXA2, HOXB7, HOXC9, HP, HP1BP3, HRNR, HS6ST1, HSP90AB1, HSP90B1, HSPA1B, HSPA5, HSPA8, HSPA9, HSPB1, HSPD1, HSPG2, HSPH1, HTT, HYCC1, IDH3B, IFI16, IFIT1, IGBP1, IGF1R, IK, IKZF1, IL36A, ILF3, ILKAP, IMP3, INCENP, ING3, IPO7, IRF1, IRF2BP2, IRF8, IRS1, ISG15, JMJD1C, JPT1, JUN, JUNB, JUND, JUP, KANK2, KAT5, KBTBD7, KDM2B, KDM3B, KDM5A, KDM6A, KHSRP, KIF20B, KIF22, KIF4A, KIRREL1, KLF4, KLF5, KLF6, KMT2A, KMT2C, KPNA1, KPNA2, KPNA3, KPNB1, KRTAP9-4, KRTDAP, L3HYPDH, L3MBTL2, LAMA5, LAMTOR1, LAMTOR5, LBR, LENG8, LGALS1, LIG3, LIN54, LIN9, LMBRD2, LMNA, LPGAT1, LPP, LRFN3, LRIF1, LRP1, LRRC42, LUM, LYPLA2, LYZ, MACROH2A1, MAEA, MAF, MAGED1, MAGED2, MAML1, MAMLD1, MAP2, MAP4, MASTL, MATR3, MBNL1, MCCC1, MCCC2, MCM10, MECOM, MED12, MED15, MED20, MED23, MEF2D, MEMO1, METTL13, MGA, MIDEAS, MIPEP, MITF, MKI67, MKLN1, MLH1, MORC4, MOV10, MRE11, MRPL16, MRPL18, MRPL38, MRPL41, MRPL47, MRPL9, MRPS15, MRPS17, MRPS18A, MRPS18B, MRPS22, MRPS25, MRPS31, MRPS35, MRPS7, MRPS9, MSH6, MT1M, MTA1, MTA2, MTA3, MTF1, MXRA7, MYB, MYBBP1A, MYBL1, MYC, MYCN, MYH2, MYH4, MYH9, MYL11, MZT2B, NAB1, NACA, NAE1, NANOG, NAP1L1, NCBP3, NCK2, NCOA1, NCOA2, NCOA3, NCOR1, NCOR2, NDEL1, NDUFA2, NDUFA9, NDUFB10, NDUFC2-KCTD14, NDUFS2, NDUFS3, NEDD8, NFAT5, NFE2L2, NFIC, NFIX, NFYA, NFYB, NIPBL, NISCH, NOL6, NONO, NOP56, NOP58, NOS2, NOSIP, NOTCH1, NOTCH2, NPC2, NPM1, NR1H3, NR3C1, NRP1, NSD2, NSD3, NT5DC1, NUBPL, NUCLEOLIN, NUDCD2, NUDT21, NUMA1, NUP153, NUP37, NUP50, NUP98, OCRL, OGT, ORC3, OTUB1, OXCT1, P4HB, PADI4, PAF1, PAIP1, PAM16, PAPOLG, PARP1, PARP9, PAX3, PAXIP1, PBX1, PC, PCBP1, PCBP2, PCCA, PCCB, PCDH18, PCDHGC5, PCF11, PCGF6, PCNP, PDCD5, PDGFRA, PDLIM7, PDS5A, PFKP, PHAX, PHF14, PHF2, PHF21A, PHF8, PHGDH, PI4K2A, PIAS1, PIAS2, PIAS3, PIAS4, PIP, PITRM1, PJA2, PKM, PKN1, PLA2G4E, PLEC, PML, PMS1, POGZ, POLD3, POLDIP3, POLR2E, POLR2H, POLR2K, POLR2L, POLR2M, POLR3F, POU3F2, POU5F1, PPARA, PPARD, PPM1B, PPM1F, PPOX, PPP1CA, PPP1R10, PPP1R11, PPP2CB, PPP2R1A, PPP4R2, PRDM14, PRDX1, PRDX2, PRELID1, PRKCQ, PRKD2, PRKDC, PRPF3, PRPF31, PRPF4, PRPF40A, PRPF6, PRR12, PRRC2B, PRSS22, PSIP1, PSME3, PSME3IP1, PTBP1, PTCD3, PTPRS, PUS7, QRICH1, QSER1, RAB13, RAB6A, RAC3, RACGAP1, RACK1, RAD54L2, RAI1, RAN, RANBP10, RANBP2, RANBP9, RARS2, RAVER1, RBBP6, RBBP7, RBM10, RBM14, RBM15, RBM17, RBM19, RBM22, RBM25, RBM26, RBM27, RBM39, RBM5, RBM6, RBMX, RBMXL1, RBP4, RBPJ, RCBTB2, RECQL, RELA, RFC1, RFX7, RHBDF1, RIC1, RIF1, RIGI, RIPOR1, RMDN3, RMND5A, RNF169, RNF2, RPA1, RPA2, RPL10, RPL11, RPL13, RPL15, RPL17, RPL18, RPL18A, RPL19, RPL21, RPL23, RPL24, RPL27A, RPL28, RPL29, RPL3, RPL34, RPL36AL, RPL37A, RPL38, RPL4, RPL5, RPL6, RPL8, RPLP0, RPN1, RPRD2, RPS11, RPS12, RPS13, RPS14, RPS15A, RPS16, RPS17, RPS18, RPS2, RPS20, RPS23, RPS25, RPS26, RPS27A, RPS27L, RPS29, RPS3, RPS3A, RPS4X, RPS6, RPS6KA1, RPS6KA2, RPS6KA3, RPS8, RPS9, RRAGC, RRBP1, RRM1, RRP15, RRP1B, RTF1, RTN2, RTN3, RUNX1, RUNX2, RUNX3, RXRA, S100A8, S100A9, SACK1H, SAFB, SALL1, SALL4, SAMD9, SAMHD1, SART1, SART3, SBNO1, SBSN, SCAF11, SCML2, SCYL1, SDF2L1, SEC13, SEC16A, SEC22B, SEC23A, SEC23B, SEC23IP, SEC24A, SEC24B, SEC24C, SEC24D, SEC31A, SEC61A1, SEL1L3, SEMG2, SENP6, SERINC1, SERPINA1, SERPINA3, SERPINB12, SERPINF2, SERPINH1, SF1, SF3B1, SF3B2, SF3B3, SFN, SFPQ, SGIP1, SGO2, SGPL1, SIKE1, SIPA1L3, SLC16A3, SLC25A1, SLC25A3, SLC25A5, SLC25A6, SLC35B2, SLC43A1, SLC4A2, SLC4A7, SLTM, SLU7, SLX4, SMAD2, SMAD3, SMAD4, SMARCA1, SMARCA2, SMARCA4, SMARCA5, SMARCC1, SMARCC2, SMARCD3, SMC4, SMCHD1, SMURF2, SNRNP200, SNRPB, SNW1, SNX18, SOX11, SOX2, SOX9, SP100, SPART, SPATA2, SPATS2L, SPC24, SPDL1, SPI1, SPINT2, SPOUT1, SRFBP1, SRRM2, SRSF10, SRSF4, SRY, STAG1, STAMBPL1, STAT1, STAT2, STAT3, STAT6, STAU1, STC2, STEEP1, STK24, STRBP, STT3A, STX16, SUGP1, SUGP2, SULT1E1, SUZ12, SYF2, SYMPK, SYTL4, TAF15, TAF2, TAGLN, TAGLN2, TAL1, TARDBP, TASOR, TBC1D22A, TBCB, TCERG1, TCF12, TCF20, TCF21, TCF3, TCF4, TCF7L2, TCOF1, TCP1, TDP2, TDRD3, TEAD1, TERT, TF, TFAP2A, TFAP2C, TFEB, TGFBR2, TGFBR3, TGM3, THAP11, THEM6, THRAP3, TIMM8A, TKT, TLK2, TMED9, TMEM106B, TMEM120A, TMEM128, TMEM131, TMEM245, TMEM263, TMPO, TNFRSF1A, TNFSF10, TNPO2, TNRC6A, TOP2B, TOX4, TP53, TP63, TPST1, TPT1, TPX2, TRAPPC8, TRERF1, TRIM22, TRIM24, TRIM27, TRIM28, TRIM33, TRIM56, TRIP12, TRIP13, TRMT112, TRMT1L, TRMT6, TRPV4, TRRAP, TSHZ3, TSKU, TSLIG1, TSR1, TSR2, TTC39B, TTF2, TTI2, TTN, TUBA1B, TUBA1C, TUBB, TUBB2A, TUBB3, TUBB4B, TUBB6, TUFM, TXN, TXNDC17, TXNIP, TXNL1, U2SURP, UAP1L1, UBAP2L, UBE2M, UBE3A, UBL4A, UBTF, UGCG, UIMC1, ULBP2, UPF1, UQCRC2, UROD, USP24, USP7, UTP20, VAMP7, VAV2, VCY, VDAC2, VDAC3, VDR, VIM, VPS33B, VTI1A, VTN, WAPL, WDR26, WDR36, WDR5, WDR70, WIZ, WLS, WRNIP1, WT1, WWC3, XAB2, XRCC5, XRCC6, XRN2, YAP1, YLPM1, YPEL5, YTHDF3, YWHAB, YY1, ZBTB10, ZBTB33, ZC3H11A, ZC3H14, ZC3HAV1, ZFC3H1, ZFP91, ZFR, ZMPSTE24, ZMYM4, ZMYND8, ZNF148, ZNF217, ZNF263, ZNF274, ZNF280D, ZNF281, ZNF318, ZNF384, ZNF451, ZNF512B, ZNF609, ZNF638, ZNF652
Column: pnas.2534154123.sd02.xlsx-CRISPR_Screen_Gene_Counts-Target_Gene_Symbol; pnas.2534154123.sd02.xlsx-Normalized_Gene_Counts-Target_Gene_Symbol; pnas.2534154123.sd03.xlsx-Genes_dUL26unb_vs_T0-id; pnas.2534154123.sd03.xlsx-Guides_dUL26unb_vs_T0-Gene; pnas.2534154123.sd03.xlsx-Genes_dUL26_Bound_vs_T0-id; and 4 more

Genes (9): CILP2, DCD, DDX28, GMEB2, HSPA9, MXRA7, PPM1F, SOX2, TAL1
Column: pnas.2534154123.sd03.xlsx-Population_Selection-Total_population_Enriched

Paper: PMC13056122
